Paper: PMC8540101
Gene lists read by software from the paper's tables and supplementary files (Rummagene). Names were converted to human gene symbols, whatever the organism studied; row order is not kept.

Column: 12872_2021_2323_MOESM2_ESM.xlsx-Sheet1-Unnamed_1
Caption: consensus clustering analysis with the mRNA profiles of 119 samples analyzed by Illumina humanRef-8 v**2**  Additional file 2. Table S1. Genes in the blue module
Genes (506): ABCC5 ABHD2 ABHD5 ABTB1 ACSL1 ACTN1 ADAM8 ADCY4 ADGRE2 ADGRE3 ADGRG3 ADM AEN ALOX5 ALOX5AP ALPL ANKRD13A ANPEP ANTXR2 APAF1 APMAP APOBR AQP9 ARAP3 ARHGAP19 ARHGAP26 ARHGAP9 ARID3A ARSA ARSG ASF1B ATF6 ATG16L2 ATP5F1A ATP6V0B ATP6V0D1 ATP6V1B2 ATXN1 B3GNT8 B4GALT5 BASP1 BCKDK BCL3 BCL6 BEST1 C1RL C3orf62 C5AR1 CA4 CACNA1E CAMK2G CANT1 CARS2 CASC3 CBS CD300A CD300LF CD302 CD82 CD93 CDA CDC123 CDK19 CDK4 CDK5R1 CDK6 CDS2 CEACAM3 CEBPB CEBPD CEP19 CERT1 CFLAR CHIC2 CHMP2A CHSY1 CKAP4 CLDN14 CLEC4E CNPY3 COX5A CPD CPQ CR1 CRISPLD2 CSF2RA CSF2RB CSF3R CTBS CTSS CUEDC1 CXCL1 CXCL16 CXCR2 CYP4F3 CYRIA DAPK2 DAPP1 DENND3 DENND5A DGAT2 DGCR2 DGLUCY DHRS12 DIP2B DNAAF11 DNAJB6 DNTTIP1 DOCK5 DPEP2 DPEP3 DSC2 DTX3L DUSP1 DYNLL1 DYSF E2F3 EGLN1 EIF4E3 ELL EMP1 ENKD1 EPHB1 ETS2 EXTL3 F11R F2RL1 F5 FAM174A FAM53C FBXL13 FBXL20 FCGR2A FCGR3B FCGRT FFAR2 FH FKBP5 FLCN FLOT1 FLOT2 FNDC3B FNIP1 FOS FPR1 FPR2 FRAT1 FRAT2 GAB2 GHRL GIT2 GK GLT1D1 GMCL1 GPAT3 GPX7 GRAMD1A GSK3B GTF3A H2AC6 H3C4 HAL HAPSTR1 HAUS4 HCAR2 HCAR3 HCK HDAC4 HK2 HNRNPAB HNRNPK HPSE HSPA1A HSPA6 HYCC2 ICAM3 IDS IER3 IFITM2 IFNAR1 IFNGR2 IGF2R IGSF6 IKBIP IL10RB IL13RA1 IL17RA IL1B IL1RAP IL1RN IL6R IMPA2 IMPDH1 INPP5A IQGAP1 IQSEC1 IRS2 ITGA5 ITPRIP JAML JARID2 KAT8 KATNBL1 KATNIP KBTBD7 KCNJ2 KDM4B KIAA0232 KIAA0319L KIAA0513 KIF27 KLHL21 KREMEN1 LAMP2 LASP1 LAT2 LGALS1 LIG1 LILRA2 LILRB3 LIMK2 LIPA LITAF LOC728392 LPAR2 LRG1 LRRC25 LYN MAK MAN2A2 MANBA MANSC1 MAP2K4 MAP3K2 MAP3K3 MAP3K5 MAT2A MBD6 MBOAT2 MBOAT7 MCM7 MCTP2 MEFV MGAM MGST3 MIDN MMP9 MOB3A MOSPD2 MPPE1 MPZL1 MSRB1 MSRB2 MTARC1 MTX1 MVP MX2 MXD1 MXD3 MYBPC3 MYBPH MYO1F NACC2 NADK NARF NCF1 NCF2 NCF4 NCOA1 NDEL1 NDST1 NDUFS6 NDUFS8 NECAB2 NFAM1 NFIL3 NFYC NIBAN1 NINJ1 NLRP12 NOTCH1 NPL NQO2 NRBF2 NSFL1C NSUN7 NUAK2 NUMB OAS2 OAZ2 OGFRL1 OPLAH OR10G3 OSBPL2 OSGIN2 OSM OTX1 OXER1 P2RY13 PACS1 PACSIN2 PADI2 PADI4 PAICS PAK1 PANX2 PBX2 PCNX1 PDE4B PDK3 PDLIM7 PECAM1 PELI1 PELI2 PELO PFKFB4 PGD PGLYRP1 PHF21A PI3 PICALM PIK3CD PILRA PIM3 PIN1 PISD PLAGL1 PLAUR PLCG2 PLEKHO1 PLPPR2 PLXDC2 PLXNC1 POLR2J2 PPM1F PPP1R15A PPP4R1 PPTC7 PREX1 PRKDC PROK2 PRRG4 PSG11 PSG9 PTAFR PTGS2 PXN PYGL QPCT QTGAL RAB20 RAB24 RAD21 RAF1 RALB RAPGEFL1 RASSF2 RBBP7 RBM23 RCN3 REM2 REPS2 RERE RFC4 RFLNB RFX2 RGCC RGL2 RGL4 RIPOR2 RNASEL RNF130 RNF135 RNF141 RNF144B RNF149 RNF24 ROPN1L RPGRIP1 RPL7A RPL8 RPN2 RPS6KA1 RPS6KA5 RRP12 RSPH3 RUBCNL RXRA S100A11 SBNO2 SEC14L1 SELENOW SEMA4D SERPINA1 SGK1 SH3BP5L SH3GLB1 SIGLEC5 SIGLEC9 SIPA1L1 SIPA1L2 SIRPA SIRPB1 SKAP2 SLA SLC11A1 SLC12A9 SLC15A4 SLC16A5 SLC19A1 SLC22A4 SLC25A44 SLC2A3 SLC31A2 SLC43A2 SLC49A4 SLC6A6 SLC7A1 SLC9A1 SLC9A8 SLC9D1 SMAP2 SNAP23 SNX11 SNX27 SOFU1 SORL1 SPCS1 SSH2 SSR4 ST3GAL2 ST3GAL4 ST6GALNAC2 STARD10 STAT3 STAT5B STEAP4 STRAP STX10 STX11 STX3 SULF2 SUSD6 TACC3 TALDO1 TBC1D14 TBL1X TFRC TGFA TGM3 THBD TIMP2 TKT TLE3 TLR1 TLR2 TLR4 TLR5 TLR6 TLR8 TM6SF1 TMCC1 TMCC3 TMEM120A TMEM121B TMEM127 TMEM140 TMEM154 TMX4 TNFAIP2 TNFRSF10C TNFRSF1A TNFSF14 TP53INP2 TPCN2 TPD52L2 TPST1 TREM1 TREML2 TRIB1 TRPC4AP TSEN34 TUBA1A UBE2L6 UBN1 UBR2 ULK1 UNC119 UPF1 USB1 USP10 USP32 USP4 VMP1 WLS WWC3 XPNPEP1 XPO6 ZDHHC18 ZMYND15 ZNF217 ZNF281 ZNF428 ZNF438 ZNF467 ZNF746

Column: 12872_2021_2323_MOESM6_ESM.docx-0-Gene
Caption: as the variables, and 10 significant genes involved in atherosclerosis including STAT3, IL1RN, C5AR1, CXCL1**6**  Additional file 6. Table S5. The potential relationships between the 10 identified genes and atherosclerosis
Genes (10): C5AR1 CKAP4 CXCL16 IL17RA IL1B IL1RN LYN SLC11A1 STAT3 TLR2
